Paper: PMC10960408
Gene lists read by software from the paper's tables and supplementary files (Rummagene). Names were converted to human gene symbols, whatever the organism studied; row order is not kept.

Column: 10020_2024_809_MOESM1_ESM.docx-2-Cardiometabolic_Panel
Genes (30): ADA ALCAM ANPEP AXL CASP3 CCL20 CCL3 CCL7 CD59 CSTB CTSD CTSZ CXCL10 CXCL16 EFEMP1 EPHB4 FABP4 HGF ICAM1 IL33 IL6R LIF MMP3 PCSK9 STAMBP TNC TNFRSF10C TNFRSF9 TNFSF12 VEGFA
